Source: Rummagene, which extracts columns of genes from supplementary tables. Genes are given as human symbols even where the study used another organism, and not in the table's order.

Genes (863): FGFR2, DMD, EXT1, PHB2, SCAF8, OGDHL, DCBLD2, RFTN1, GALNT18, MNS1, ZNF706, KDM4C, KIF15, DICER1, CLDN22, BLTP1, OSBPL1A, SLC4A4, BRSK1, SPECC1L, SGCE, MCPH1, RPP40, C2CD3, GABPA, CLINT1, PDE1C, DERA, LUZP2, ZNF292, MAP10, MAFB, DYNC2I1, ACAD9, MPHOSPH9, ENPP4, FBXO25, UBN2, DLG2, ZNF438, KIF16B, TMEFF2, PDS5A, VEGFD, STXBP5L, TMEM108, CHST11, PPP1R1C, EPHA6, SHANK2, FIGNL1, AFAP1L1, TMOD3, NINJ1, AADAC, PACRGL, TIAM1, EPC1, PRAG1, TSC22D2, MAP3K2, RGS7, DAB1, MAGI2, COL21A1, TMSB4Y, CABLES1, LRBA, IRAG1, ARSJ, TMEM181, PRKCB, CD99L2, CPA6, IKZF5, PTPRN2, LIAS, ZNF750, DECR1, CLMN, ARFRP1, MRPS35, IRAK1BP1, ATE1, GPD1L, MYLK, EPSTI1, CLCN1, L3MBTL4, NAV3, FBXL2, CFAP92, RBM11, EPHA3, DMRTA2, FABP9, NRXN1, ARL14EP, ROBO1, AVPR1A, ZFAT, UST, SKAP2, GK2, APOO, FUT9, ARHGEF7, CDH12, CPO, PAPOLB, BBX, ERGIC3, PPARA, RNF152, MYO6, UTRN, GSKIP, SGK1, MTHFD1L, CHIC2, PRDM5, MYCBP2, ADAP1, MAPRE2, CFAP161, SLC7A9, AIG1, FRY, HDAC11, SCAF4, USP6, CIBAR1, INTS13, DGKI, TENT4A, TGM4, RNF4, ADGRD1, DNAAF8, ATP5PF, SOX2, SPATA17, PRKAB1, MC2R, SMIM13, CRACD, STAU2, TMEM245, COL4A6, SYNJ1, KNL1, POT1, PLEKHA7, QRFPR, SOX3, XRCC4, PDE5A, NOC3L, WNT16, LDB3, GRHL1, CNRIP1, FBLN2, SORCS2, CHST9, MCF2L, LDAH, ELP4, CTC1, NHSL1, FSHB, LAMP5, FIGN, DSEL, SH3GL3, TMEM255B, MMD, PRKACB, C1GALT1C1, PPP3CA, TMEM132D, QTMAN, DNAJC1, FERRY3, FANCL, GDPD5, TBX20, B3GALT2, ABHD13, PRKCH, PPM1B, KIAA1549L, NEUROD1, NALCN, CASP8AP2, HTR2A, PHKA2, REST, NOL4L, ZNF827, TRMT9B, KAT6B, COBL, NOC4L, KCNIP2, GALNTL6, IQSEC1, BFSP1, CFAP99, MAPK8IP3, COL6A6, NBEAL1, CLDN10, TXNRD1, SNX14, TRIO, TBC1D5, ESRRG, THSD7A, MKLN1, RPL26L1, SH3BGRL2, POSTN, JPH1, SORBS2, MICAL3, INPP4B, AGPAT4, C8A, SCOC, CDC42BPA, MAP7D2, KDM1A, TAF1B, IL36R, AGT, ESCO1, ZNRF2, KCTD8, WDR72, RBMS3, RGS17, KDR, XDH, MANEA, SKIL, LRRC1, EBF1, CCDC77, TMEM240, TESK2, CARD19, HCRTR2, WDR3, MOCOS, INSC, TLL1, JAZF1, ALDH1A3, EXOC2, FAM117B, ATP13A3, PARD3B, CSPP1, C1R, ATXN3, TGFBR3, LRATD1, CTNNA2, HPF1, NR1D2, CLYBL, ATXN10, CYSLTR2, HS6ST3, VILL, NCKAP1, PROKR1, AMOT, TEX10, TRPA1, EGLN3, WRNIP1, RNGTT, PRKCA, KCNC1, DST, DKK2, RTTN, FGF2, ENOX1, RPRD1A, DTWD1, OTUD6A, MRAP, SDHAF4, DHX40, RERG, DENND2B, FAM120B, CHKA, ATRX, ATP10D, MAP7, CYP2R1, TMEM14A, RIMBP2, TNFSF4, WDR37, SIAH1, FUBP1, SCHIP1, ZBTB20, PLCL2, PLA2G15, ALG13, SYT14, RIN2, NUDT14, USP28, MCM5, BMAL2, STK3, TLN2, ETFA, THSD4, SHISAL1, ADAMTS2, ARHGEF10, MTMR3, FBXL4, SLC35D4, KIAA1217, ETNK1, ATP6V1E1, BDP1, ST3GAL3, EDAR, SCUBE1, NDFIP1, FAM13A, ACAD11, MAFA, REG1A, PNPLA3, EZH2, DMXL2, ARFGEF3, SCAPER, ADSS1, DARS1, DPH6, FAM3C, WWC3, GRB10, RELCH, TENM1, PLCB1, UPF2, BPTF, TAB3, IRF4, LNX1, BMP7, DISC1, GRAMD1B, VAPA, DEUP1, SEC24C, TRPS1, LGSN, GPR22, TGFBR2, CDC7, PRPH2, ARNT2, IGHMBP2, PROSER1, SPRY4, EVL, KCNB2, LMBRD1, NSUN7, AFF2, KCNA4, COLEC11, MCUB, LIN52, NDFIP2, DGKB, TDRP, GRAP2, FAF1, WAPL, BDKRB1, PARN, POLA1, CACNA1B, NCAPG2, COPS2, SLC5A8, EBF3, RIMS1, GGH, MAP3K7, LGALS8, PRKAR2B, CRYL1, ADAMTS3, TACR3, SRBD1, PRDM13, EPAS1, CUL1, MYO3A, HNRNPLL, VRK1, TCF12, SOX6, ZBTB18, ADCY2, MZT1, RPS6KA2, NYAP2, KCNMB4, ASCC3, TWIST1, HEPHL1, CAMK2A, GRID1, ITGB6, LAPTM5, TACC3, LPCAT1, SPON1, CAPN7, FGF7, UEVLD, PLEKHA5, SI, USP47, PEX2, CARD11, RIMKLB, DNAAF4, EYA3, MYLK4, ADGRL3, RIPK2, DPP10, LDLRAD1, PITX1, NFX1, GRIN2B, PSEN2, MPP7, NR5A2, MEGF11, SYNE3, ANKRD10, TRIM32, GABBR2, RIMS2, CPNE4, MOBP, FNDC3B, SLCO1B3, ACADSB, PARD3, FHIT, FAM162A, NPAS2, PEX3, DPT, SOX5, RASGEF1A, CHM, FOXL1, BEND6, IGSF11, KDSR, ARHGAP33, REEP1, GATA5, CDK17, COX18, SLC75A1, SEL1L, ALCAM, TPBG, SVOP, FBXL7, SYNGAP1, AOX1, PAK5, WNT11, OIT3, STXBP5, MAB21L1, TENM3, EPHA5, MRPL13, LRRTM1, CCDC83, AFF3, LRRC4C, PRTG, TUBE1, MLYCD, CLTCL1, EFL1, KCTD15, XRCC5, GRID2, BEGAIN, IL16, IPO8, THUMPD2, UXS1, STAG2, BCAT1, DLGAP2, BEND5, PI15, PICALM, ABCA13, FSTL4, EPHA4, TBC1D24, CISH, SEMA6D, C8orf34, SYDE2, ZNF280D, NEB, ADAMTSL3, CEP135, ROBO2, GSG1, SORCS3, PHF3, TNC, LIMCH1, PAX6, RNF144A, SH3RF3, THRB, ANXA10, SLC5A9, ANGPT1, VSIG1, GPR139, CERKL, DEPDC5, KCTD1, TRAPPC6A, MRGBP, ARMC2, NEK4, UBE2E3, TRAK2, ITGA9, AADAT, ATP2C2, PPP2R5C, SNRPF, NCEH1, AFG2A, FRMPD2, SCNN1G, MTG2, EPS8, RBBP8, FBXL5, ASB11, ANO10, VSX2, CFAP300, PTP4A1, KBTBD11, NUCB2, UBE2E2, CD7, ITSN1, SUSD4, ARID1B, ATRNL1, NRG3, TBC1D23, TEDC1, OXSM, PPP1CB, ELP2, SLC45A3, GFRAL, KIAA0930, ETV6, RPS6KC1, KCNV1, GPR26, KLC1, NUP107, NLGN1, AKR1B10, RBM34, TMEM242, SLC25A26, RNF111, TATDN1, CLCN5, SBK2, ITPK1, ABCC4, EYA4, SS18, PWP1, PTHLH, SPTLC3, PRIM2, FARS2, C14orf132, ACVR2A, TENM4, RARB, PLCB4, PHLPP1, CYRIB, CASTOR2, SCARB1, CNTN4, B3GALT5, HLCS, CTIF, NUDT15, GPR158, PRKX, TSTD1, ATG4C, DAZL, NUBPL, GALC, HLX, ITPR2, LYSMD2, PTPRA, ALAD, PLEKHA1, ELOC, KPNA3, OXR1, RASGEF1B, DOCK9, REV1, SNCA, DTNBP1, ZNF516, LDLRAD4, TMEM47, BAHD1, XG, KLHL4, SLC15A5, PPP1R3G, DZANK1, SNRK, ZMAT3, CNGA3, UGT8, CDHR1, DAP, FAT4, RAP1GDS1, NUP50, WDR11, GPC6, PTPRT, BMX, SH3D19, MED12L, ANO4, NBEA, HNRNPA3, PRIMA1, HEY1, CCDC88B, KCNK9, RASL11B, FAM89A, GPR132, FAM13C, SACS, STEEP1, CSTF3, TPD52, NCDN, TUB, ADGRA1, PCCA, CFAP58, TLR3, FGGY, BPHL, JAG1, UQCRFS1, GREB1L, TRAPPC9, ZBTB38, CEP43, HAO1, CDKN2AIP, SELE, SYT12, TOE1, SPRY1, N4BP1, UNC13C, SLC4A7, GTF2H1, PAPPA, CD28, VEZT, SH2D1B, HTT, SORBS1, HAT1, IRX5, PHKB, KIAA1671, PACSIN2, GMDS, NAALADL2, DYRK1A, DZIP1, CLDN8, FHOD3, PPP4R3A, CCDC186, TXNRD3, ST3GAL1, WDR25, PRKCE, CWC22, LRRC40, TIMMDC1, UNC5C, NKAIN2, GGACT, CLN8, ARPC1A, MANBA, HEMK2, URB1, ACP6, HEATR5B, UFM1, RABGAP1L, SMARCA5, HBP1, KYNU, PLXNA4, WIPF3, GLI3, MTBP, NDST3, SNTA1, GPR82, SMYD3, INTU, LCT, MPPED2, CECR2, TANK, NT5DC3, CLGN, TACC2, PDIA6, SH2D6, RMND1, PGRMC1, ISL2, SOX17, SLA2, BICD2, ANTXR2, FAM107B, KCNIP1, RREB1, ROPN1L, CDYL, TIMM23B, CST7, CLIC5, NPBWR1, OBI1, HTR1D, RIC3, SKIC8, SYAP1, LCP1, DIAPH2, CD99, KHDRBS3, PRKAB2, CTNND2, SH3BP2, FBXO40, CPZ, HNF4G, ZNF469, PLD5, CHAF1B, TEAD1, CCN3, USP25, DRD5, FZD10, POLR3B, NCOA7, PRKN, CORIN, ID2, AGBL1, VSTM2B, MYO16, SHLD2, SUZ12, NMS, GADL1, CAVIN4, SV2C, GFRA1, DIO3, OCA2, MIS18A, NPAS3, ARL6, NAV2, C15orf61, PLEKHG1, ST6GAL2, DYNC1H1, CDH6, MMS22L, DCK, CUL5, GRIP2, RGCC, PIGN, MYO5A, SMOC2, CSGALNACT2, SH3PXD2A, EML4, RFX8, CSMD1, ZNF770, EPB41L3, SIPA1L2, BMPR1B, BBS4, ETAA1, HOMER3, SHROOM2
Column: 12864_2025_11464_MOESM1_ESM.xlsx-Table_S3-Unnamed_5

Paper: PMC11927125
